Paper: PMC6293614
Source: Rummagene, which extracts columns of genes from supplementary tables. Genes are given as human symbols even where the study used another organism, and not in the table's order.

Column: 12864_2018_5347_MOESM6_ESM.xlsx-Sheet1-Unnamed_1
Caption: indicating that these miRNAs may regulate muscle growth by targeting these genes. Additional file **6**  The potential miRNA-target interactions which may play a vital role in muscle growth of the H. discus hannai. (XLSX 13 kb)
Genes (36): FGFR1, ZNF367, PEMT, EEF2, IL6, EGFR, KIF17, FSTL3, EHF, MYO7A, FGF17, EIF4A3, SLC6A3, TEKT3, PI4KB, BMP7, FOXK2, SLC35B2, CASP2, SLC8A3, GHSR, ACVR1, ZNF91, OBSCN, PFKM, MAP2K6, CASP8, FGFR3, TMEM179B, NR3C2, SOX14, CDC42, MYLK, IMPDH1, SLC28A3, NRARP
